Source: Rummagene, which extracts columns of genes from supplementary tables. Genes are given as human symbols even where the study used another organism, and not in the table's order.

Genes (9): BAG6, CFP, KMT2E, LGALS3, NID1, PCNA, PDGFD, SDC4, VMAC
Column: fimmu-10-00909.nxml--NCR_Ligand_gene

Paper: PMC6514059
